Paper: PMC7080751
Source: Rummagene, which extracts columns of genes from supplementary tables. Genes are given as human symbols even where the study used another organism, and not in the table's order.

Column: 41467_2020_15258_MOESM11_ESM.xlsx-Summary_of_last_timepoints-Unnamed_8
Caption: CD45 (red). Images are representative of a total of 15 fields of view from **3**  Dataset 3
Genes (5): ACR, C4B, FMOD, KDM5D, SI
